Paper: PMC10586592
Source: Rummagene, which extracts columns of genes from supplementary tables. Genes are given as human symbols even where the study used another organism, and not in the table's order.

Column: luad082.nxml--Gene
Caption: 1:1. Among the 6 non-pseudoautosomal SNPs there was striking skewing from a 1:1 ratio. (**Table 2**)  A survey of SNPs on the p arm of the X chromosomeXp Pseudoautosomal Region SNPsGTPBP6PPP2R3BCSF2RASLC25A6ASMTLZBED1Xp Non-Pseudoautosomal Region SNPsPRKXLOC389906CA5BZRSR2TXLNGTIMP1
Genes (11): ASMTL, CA5B, CSF2RA, GTPBP6, PPP2R3B, PRKX, SLC25A6, TIMP1, TXLNG, ZBED1, ZRSR2
